Paper: PMC4785192
Source: Rummagene, which extracts columns of genes from supplementary tables. Genes are given as human symbols even where the study used another organism, and not in the table's order.

Column: 12885_2016_2188_MOESM4_ESM.docx-0-Unnamed_0
Genes (198): ABCC4, ABCG1, ABHD2, ACSL3, ADAM7, ADAMTS1, AKAP1, ANKRD11, APPBP2, ARFGEF3, ARHGAP1, ARHGAP28, ARHGAP6, ARHGEF26, ASAP1, AVIL, BAMBI, BDP1, C12orf60, C1orf116, C1orf21, CACNA2D1, CAMKK2, CD8B, CDC42EP3, CDYL2, CENPL, CENPN, CENPO, CEP120, CEP295, CHAC1, CHD7, CLU, CYB5A, CYP3A5, CYTH2, DDIAS, DDIT3, DEFB132, DEGS1, DNAH5, DNAJB14, DPY30, DTX3L, EFNA5, EHF, ELAPOR1, ELK4, ELL2, EPB41L4A, ERRFI1, FAM111B, FAM13A, FAM167A, FASN, FBXO38, FGD4, FNBP1L, FOXA1, FYN, GCFC2, GNA15, GREB1, GRHL2, GSDMB, GSTM2, GUCY1A1, HBEGF, HEATR6, HEBP2, HJURP, HMGCR, HOMER2, HUS1, IFIT5, IGF1R, IL36A, IL6R, JAG1, KCNN2, KCNRG, KIAA0040, KIF20A, KLK15, KLK2, KLK3, KLK4, LAMA1, LAMA3, LIFR, LIMCH1, LIPH, LRCH1, LRRC63, LRRFIP2, MAF, MAK, MAP9, MICAL1, MKI67, MMP1, MTAP, MTMR9, NAT1, NFKBIA, NKX3-1, NPC1, NRP1, NSMAF, NTNG1, ORC5, OTULINL, PAGR1, PAK1IP1, PCTP, PDE9A, PDLIM5, PHACTR2, PHF8, PIAS1, PLCB1, PLEKHH2, PLPP1, PMAIP1, PMEPA1, PNMA1, POLE2, POLK, POTEE, POTEF, POTEG, POTEH, PPFIBP1, PPM1K, PRAG1, PRUNE2, PTGER4, RAB6C, RAD51AP1, RASSF3, RBM24, RHOU, RIPOR2, RLN1, SETMAR, SGK1, SIDT1, SLC16A6, SLC25A37, SLC26A2, SLC36A1, SLC38A2, SLC41A1, SLC45A3, SLC4A4, SLC6A8, SLC7A11, SNAI2, SNRPD1, SNX24, SOCS2, SORD, SPSB1, STEAP1, STEAP2, STK17B, SYNJ1, SYTL2, TAF5L, TBC1D8, TEX2, TFAP2B, THBS1, THRB, TIGD6, TMEFF2, TNFAIP8, TNFRSF10B, TP53INP1, TPT1, TRIM13, TRIM42, TRIM49, TRPM8, TUBB, UAP1, UBE2D1, USP46, VCL, WAC, ZBTB10, ZBTB16, ZC3H12A, ZFHX3, ZFX, ZNF608, ZNF649
